Gene lists read by software from the paper's tables and supplementary files (Rummagene). Names were converted to human gene symbols, whatever the organism studied; row order is not kept.

Genes (19): GNG7, SRGAP3, CD59, ATXN1, TRIM2, GPR84, PIWIL2, NFKBIE, SRD5A2, SBNO2, SPATS2, CSGALNACT1, SULT1C4, SPART, TLR6, TSPAN4, SOX5, ADARB1, NCOR2
Column: 41598_2017_Article_12110.nxml--GENE_SYMBOLS
Caption: combined in a Venn diagram (Fig. 3C). The analysis revealed that a set of **2**  Promoters displaying persistent differential methylation at all time points: Responders: Gain of DNA methylationTLR6SRD5A2SOX5GNG7SBNO2SULT1CNFKBIETRIM2GPR84SPATS2CD59ATXN1NCOR2ADARB1LOC404266SRGAP3PIWIL2SPG20TSPAN4CSGALNACT1

Paper: PMC5615063
